Paper: PMC5342469
Source: Rummagene, which extracts columns of genes from supplementary tables. Genes are given as human symbols even where the study used another organism, and not in the table's order.

Column: oncotarget-07-69188-s011.xlsx-Tabelle1-Fig_3_A_108_gene_cluster_of_ages_81_to_87; oncotarget-07-69188-s008.xlsx-Tabelle1-Fig_3_A_108_gene_cluster_of_ages_81_to_87; oncotarget-07-69188-s004.xlsx-Tabelle1-Fig_3_A_108_gene_cluster_of_ages_81_to_87; oncotarget-07-69188-s009.xlsx-Tabelle1-Fig_3_A_108_gene_cluster_of_ages_81_to_87; oncotarget-07-69188-s006.xlsx-Tabelle1-Fig_3_A_108_gene_cluster_of_ages_81_to_87; and 3 more
Caption: analysis was performed to identify the genes whose mutation frequency correlates with the age (**Table S10**)
Genes (107): HPR ZNF582 ST6GAL2 PHIP RALGAPB CDH10 DNAH10 IARS1 OR10X1 NOTCH3 ATP10B ADAM29 LYST CNTNAP2 MYH10 LAMA2 UNC5D LRP1 C5orf34 DENND2B SEMA5A EPHA2 MYO1G CDH7 RYR1 TNC DNAH11 CPED1 UBN1 ZNF335 ELF4 INO80D KCNJ1 GSAP TBR1 F13B FAM47C DOCK10 RNF213 PCDHGA3 ZNF449 ACAN SPATA31A6 SLCO1B3 SBF1 BSX SACS LINGO4 FOSL2 FAM184A ITGB1 SLC25A10 GTPBP4 LAMA4 EPS15L1 MYH11 DMD CACNA1D PTPRB DCC ATP8B4 NIPBL CNBD1 MTMR11 HUWE1 APOB CFAP221 KIF1B ZMYM1 ERBB3 ZNF415 HEATR5A CD19 TRIO DOCK11 NPHS2 CASP8 GLIS3 LRRC36 ZNF831 RXFP2 CUBN ODAD4 NUCLEOLIN PLXNB2 LMOD2 CENPF COLEC12 DSCAML1 MUC17 AJUBA GRIA2 KRT73 NEB FOLH1 NFE2L2 GRIA3 ADGRV1 CUX1 COL22A1 ELAVL4 LMO7 SPATA31E1 EPPK1 FBXW7 OSBPL2 CREB5

Column: oncotarget-07-69188-s011.xlsx-Tabelle1-Fig_3_B_39_gene_cluster_of_ages_19_to_40; oncotarget-07-69188-s008.xlsx-Tabelle1-Fig_3_B_39_gene_cluster_of_ages_19_to_40; oncotarget-07-69188-s004.xlsx-Tabelle1-Fig_3_B_39_gene_cluster_of_ages_19_to_40; oncotarget-07-69188-s009.xlsx-Tabelle1-Fig_3_B_39_gene_cluster_of_ages_19_to_40; oncotarget-07-69188-s006.xlsx-Tabelle1-Fig_3_B_39_gene_cluster_of_ages_19_to_40; and 3 more
Caption: analysis was performed to identify the genes whose mutation frequency correlates with the age (**Table S10**)
Genes (37): IGSF8 PLCD1 SLC44A1 FRMPD4 HTT PTX4 ZNF845 GRK3 MAGEC1 RBL2 CSMD1 ZNF676 ENPP3 ACSM5 NAB2 CSMD2 AHNAK PTPRT MYH15 PPP1R9A C6 SZT2 NPAP1 POU3F4 HELLS RPSA2 PKHD1 KIF4B FGB FLNC MFN1 NPY5R BRWD3 DCHS2 UGT2B10 ASPM ENPEP

Column: oncotarget-07-69188-s011.xlsx-Tabelle1-Fig_4_C_Two_marked_gene_clusters_of_ages_19_to_40; oncotarget-07-69188-s008.xlsx-Tabelle1-Fig_4_C_Two_marked_gene_clusters_of_ages_19_to_40; oncotarget-07-69188-s004.xlsx-Tabelle1-Fig_4_C_Two_marked_gene_clusters_of_ages_19_to_40; oncotarget-07-69188-s009.xlsx-Tabelle1-Fig_4_C_Two_marked_gene_clusters_of_ages_19_to_40; oncotarget-07-69188-s006.xlsx-Tabelle1-Fig_4_C_Two_marked_gene_clusters_of_ages_19_to_40; and 3 more
Caption: analysis was performed to identify the genes whose mutation frequency correlates with the age (**Table S10**)
Genes (75): MFN1 SZT2 PLCD1 UNC79 PDE3A ITGA11 RBL2 DIP2A GRK3 BDNF LOXL3 LINGO4 IL16 POU3F4 TWF2 RPSA2 ZNF676 CNTNAP2 CSMD1 AHNAK ACSM5 DGKK RNF213 GRIK4 UGT2B10 ZNF845 MYH15 CSMD2 IGSF8 NPAP1 BRWD3 PFAS KCNJ12 ADA2 FGB NPHS2 HTT C6 PPP1R9A OR14J1 HELLS NAB2 SON MAP1A PFKP KIF1B DBH PPP4C SLC44A1 SIPA1L2 SIX6 ENPP3 PKHD1 OR5L2 HYCC2 ACACB PTX4 FAM47C SETD2 ADGRB1 MAGEC1 KIF4B PTPRT FLNC ENPEP PARP14 PADI4 ADAMTS18 FRMPD4 NPY5R ASPM DCHS2 SHPRH AGPAT1 SPTBN2

Column: oncotarget-07-69188-s011.xlsx-Tabelle1-Fig_4_A_Upper_marked_gene_cluster_of_ages_81_to_85_Cluster_of_shared_genes_with_ages_86_to_87; oncotarget-07-69188-s008.xlsx-Tabelle1-Fig_4_A_Upper_marked_gene_cluster_of_ages_81_to_85_Cluster_of_shared_genes_with_ages_86_to_87; oncotarget-07-69188-s004.xlsx-Tabelle1-Fig_4_A_Upper_marked_gene_cluster_of_ages_81_to_85_Cluster_of_shared_genes_with_ages_86_to_87; oncotarget-07-69188-s009.xlsx-Tabelle1-Fig_4_A_Upper_marked_gene_cluster_of_ages_81_to_85_Cluster_of_shared_genes_with_ages_86_to_87; oncotarget-07-69188-s006.xlsx-Tabelle1-Fig_4_A_Upper_marked_gene_cluster_of_ages_81_to_85_Cluster_of_shared_genes_with_ages_86_to_87; and 3 more
Caption: analysis was performed to identify the genes whose mutation frequency correlates with the age (**Table S10**)
Genes (59): CNTNAP2 ERBB3 COLEC12 NPHS2 FOSL2 NUCLEOLIN CFAP221 NOTCH3 ZMYM1 CPED1 UNC5D MYO1G GRIA2 NEB KCNJ1 SEMA5A CDH10 NIPBL BRWD3 ZNF831 ELAVL4 KIF1B MYH11 DNAH10 INO80D HPR CD19 RNF213 ZNF208 RYR1 CNBD1 ST6GAL2 DNAH11 UBN1 PHIP GLIS3 TRIO ACAN COL22A1 EPPK1 C6 DENND2B FAM47C LAMA2 UNC13C PLXNB2 CUX1 CDH7 OSBPL2 ATP8B4 SPATA31A6 GSAP ZNF415 LINGO4 FOLH1 RXFP2 F13B CENPF CREB5

Column: oncotarget-07-69188-s011.xlsx-Tabelle1-Fig_4_B_Lower_marked_gene_cluster_of_ages_81_to_85_Cluster_of_specific_genes_of_ages_81_to_85; oncotarget-07-69188-s008.xlsx-Tabelle1-Fig_4_B_Lower_marked_gene_cluster_of_ages_81_to_85_Cluster_of_specific_genes_of_ages_81_to_85; oncotarget-07-69188-s004.xlsx-Tabelle1-Fig_4_B_Lower_marked_gene_cluster_of_ages_81_to_85_Cluster_of_specific_genes_of_ages_81_to_85; oncotarget-07-69188-s009.xlsx-Tabelle1-Fig_4_B_Lower_marked_gene_cluster_of_ages_81_to_85_Cluster_of_specific_genes_of_ages_81_to_85; oncotarget-07-69188-s006.xlsx-Tabelle1-Fig_4_B_Lower_marked_gene_cluster_of_ages_81_to_85_Cluster_of_specific_genes_of_ages_81_to_85; and 3 more
Caption: analysis was performed to identify the genes whose mutation frequency correlates with the age (**Table S10**)
Genes (46): ADGRV1 FAM184A MUC17 COL11A1 ADAM29 GRIA3 TTN SBF1 DCC PIK3CA OR10X1 DOCK10 PTPRB FAT1 GTPBP4 NBPF10 EPS15L1 BSX C5orf34 TNC CUBN LYST NFE2L2 ATP10B SI RALGAPB IARS1 PCDHGA3 DSCAML1 ZNF582 DOCK11 SPATA31E1 CDKN2A CSMD3 ELF4 HEATR5A NOTCH1 AJUBA TBR1 MYH10 ZNF335 MTMR11 APOB ODAD4 PCDH15 KRT73

Column: oncotarget-07-69188-s011.xlsx-Tabelle1-Fig_4_D_Marked_gene_cluster_of_ages_86_to_87_Cluster_of_specific_genes_of_ages_86_to_87; oncotarget-07-69188-s008.xlsx-Tabelle1-Fig_4_D_Marked_gene_cluster_of_ages_86_to_87_Cluster_of_specific_genes_of_ages_86_to_87; oncotarget-07-69188-s004.xlsx-Tabelle1-Fig_4_D_Marked_gene_cluster_of_ages_86_to_87_Cluster_of_specific_genes_of_ages_86_to_87; oncotarget-07-69188-s009.xlsx-Tabelle1-Fig_4_D_Marked_gene_cluster_of_ages_86_to_87_Cluster_of_specific_genes_of_ages_86_to_87; oncotarget-07-69188-s006.xlsx-Tabelle1-Fig_4_D_Marked_gene_cluster_of_ages_86_to_87_Cluster_of_specific_genes_of_ages_86_to_87; and 3 more
Caption: analysis was performed to identify the genes whose mutation frequency correlates with the age (**Table S10**)
Genes (532): OR14J1 S100A3 CUL9 ACACB RANBP3L SLC7A5 SERINC3 PHF6 KLF12 ZNF415 RIC3 ALLC SCAP AICDA ANOS1 BLTP3B DNAH10 SYNGAP1 RIC8B SPTBN2 ADCY8 DNAH3 LAMA2 GNAT1 SIX6 PMS1 NRG3 NKAIN4 CLCNKA CCNA1 VANGL2 CEBPG DLL1 ZNF208 ESPL1 FGF8 UBQLN3 GDF3 KCTD13 CAMTA1 LY9 MCM9 RABEP1 FBXW7 SLC2A3 POLR1A SETBP1 MYO1G DNAH8 COL22A1 ACVR1 SERINC2 HS6ST3 COG5 ATP8B4 LEPR OR8B8 HECTD1 OR5AR1 PLXNB2 CTCF EIF2A EPPK1 GSAP LINGO4 OR9A4 WEE2 TCIRG1 SPOP USP8 CFHR4 DLK1 PACSIN3 OBSCN SV2C CREB5 LIMS2 LMOD2 IGF2R AKAP3 ANO1 CDH7 ASTE1 KRT14 SLC31A1 DCAF17 WSB1 TPD52 MLLT10 LRP1 TWF2 SIGLEC1 PAH SETD2 HERC2 UNC93A LRIG3 PPFIA2 BRD8 SPEM2 PFAS XPO4 KIF1B TMCC3 PPP4R3B CXXC1 EPHA10 OR52N4 SCAF4 CYRIB COL3A1 EEFSEC TANC1 NBPF1 TRIO TCN1 WFS1 KCTD2 SPPL2C H3C12 CCSER1 CPSF7 IL21R TAS2R16 XPO1 ADGRL1 SIPA1L1 FNBP1 HPR ROCK2 ZNF521 MAPK6 ATF5 SLC6A5 DENND1C COCH ACAN DHRS2 EPO SMC1A SLC35F1 ACVR1C HADHB FAM47C CCDC91 RADIL PLCE1 MYO6 SLC39A7 OR4K15 BPIFB2 PPP1R1A FGD6 SLC2A2 ADSS1 MRTFA HUWE1 CFAP221 ZNF711 ZNF449 ZNF28 NEB ZNF630 CPAMD8 TRIM65 LRRC36 ZNF622 SPSB2 ASPA OSBPL2 ZNF354A CD1E PCK2 FN1 UBXN4 INPPL1 SDK1 OTOP1 DGKA TMTC1 AP1B1 CNKSR3 SEMA5A SON INO80D SENP1 ZNF79 KCNH8 ITGA2 SLC41A3 UHRF2 DGKK PACS2 RTL9 CDH10 CRTC3 PHIP ZBTB22 CASP8 CYP1A2 PFKP TRPM7 NOTCH3 PTH1R C6 IRF2BP2 CACNA1D MEDAG DNAI3 IL16 MANSC1 PCDHA2 UBE2O DOK6 SIPA1L3 DBH CES2 PHGDH TGM4 UBE2L6 RPL31 ERBB3 KHDRBS1 GRIN2A DEPDC1 PDE3A SLC39A3 HMGN2 NLRC4 ADA2 MAPK8IP3 SNCAIP ZFP36L1 CNOT1 MTA3 ZNF831 NOTCH4 PLCZ1 PHF20 PAPPA2 MAPK1 RNF213 NUCLEOLIN MLEC LAMA1 MARCHF4 FNIP2 TRPM6 DYNC1LI2 YWHAE LAMA4 USP4 CSMD2 TAS2R40 ABCC8 MAGED2 AP3B2 PLEKHA2 UNC13C SNRNP200 ITGB1 BDNF UBR5 UBQLNL ZNF443 EYS BFSP1 EPHA2 SLCO1B3 DUS3L FILIP1 PPP4C SLC25A10 KCNJ12 ABCA1 FKBP4 PHF1 ZNF569 SPEG PIKFYVE MITF LAMC1 GRIK4 COX16 MYH3 CDK4 NBPF15 C16orf78 SLC9A6 EPHA5 SCYL1 FARP1 SHPRH EPHA6 THEM4 PLOD3 CENPF TP53RK VIT F13B UBN1 AGAP1 TBC1D9B FANCL TRIP11 GNAL NUP205 PTGFR YEATS2 KCNJ1 CD19 ART1 NDRG3 LDHC MAP1A GCM2 COLGALT2 SAMD14 UNC5D JAKMIP3 NEXMIF IFIT3 PSMC5 IRX1 NUTM1 GYG1 GLIS3 SREBF2 PUS7 EP300 CTTNBP2 BIRC6 WFDC8 KCNU1 JAG1 NDST4 TC2N STXBP2 ME2 TLE1 WNK1 RAN SACS RGP1 SLC23A3 RASGEF1B CPED1 OR10R2 TMEM59 UNC79 PCDHB14 ADGRB1 PLRG1 NHEJ1 ZNF300 TARS1 BPIFB6 NKX2-2 ARMC9 PRSS37 COLEC12 NPBWR2 RXFP2 KIAA0753 ZNF697 LIPE FHOD3 MYH11 GTF2I SLIT3 CKLF NCAPD3 NPHS2 IGSF8 LOXL3 PRR5L DENND2B PARP12 CNTNAP2 RBM34 CPA6 PEX1 BLNK CNBD1 PTPN21 OR2L13 CYB5R3 SH3BP2 PITPNM1 PLCL1 LMO7 MYRF RADX AHSA1 KCNG4 CBLL1 SPATA31A6 SLC25A46 ITPRID1 AGTPBP1 KIF18A UNC13B KLHL31 EPHB6 ZC3H4 KL EDARADD DIP2A PAQR5 INSL4 LTBP1 NIPBL STK32B ZNF100 PODXL2 EPHA3 N4BP2L1 SLC4A3 NOC3L CFAP210 ADAMTS7 DTX1 TRMU RABGAP1 DMD APBB1 PARP14 CFAP52 DNAH11 C4orf33 IGF1R CABIN1 KCTD3 CFP RUNDC1 SLC5A7 BCLAF1 FOLH1 OR5L2 PYGM PCNT BRWD3 KCNMB1 TPSD1 FREM1 NRXN1 RELN CEP350 MGAT3 GGCX RFC5 NDN SLC12A4 PSG7 SFMBT1 PARL SRC CPNE9 PDXDC1 RAG2 ZXDA PAPPA KIF26B ZMYM1 AGPAT1 CUX1 CERS6 DYNC2I2 PLA2G4F SIPA1L2 MXRA5 CD163L1 SIN3B SSH3 FOSL2 GALNT8 ZNF549 ACSM2B HSD3B1 FAM13C COL9A2 ARHGAP32 ADAMTS18 ACAD8 BAIAP2L1 BCL9 IDUA TRMT1 ZSCAN5B TMED6 VCL CETP H2BC21 KRTAP10-6 PADI4 BATF INTS6L ZSCAN18 ELAVL4 DVL3 ST6GAL2 TMEM132B YLPM1 IFT122 EPB41L5 PPP2R5D CCDC93 EFCAB7 SLC2A14 ROPN1B XRCC6 CYP2W1 ZNF718 ITGA11 GPRIN1 CLCA4 PLXNA1 ZNF804B KLF15 TMEM131 RYR1 CELSR3 SYNE2 TAS2R20 EPDR1 HYCC2 RRP1 GRIA2 ELP4 BTRC MAP2K2 MNT

Column: oncotarget-07-69188-s011.xlsx-Tabelle1-Fig_S_3_C_Marked_gene_cluster_of_ages_36_to_40; oncotarget-07-69188-s008.xlsx-Tabelle1-Fig_S_3_C_Marked_gene_cluster_of_ages_36_to_40; oncotarget-07-69188-s004.xlsx-Tabelle1-Fig_S_3_C_Marked_gene_cluster_of_ages_36_to_40; oncotarget-07-69188-s009.xlsx-Tabelle1-Fig_S_3_C_Marked_gene_cluster_of_ages_36_to_40; oncotarget-07-69188-s006.xlsx-Tabelle1-Fig_S_3_C_Marked_gene_cluster_of_ages_36_to_40; and 3 more
Caption: analysis was performed to identify the genes whose mutation frequency correlates with the age (**Table S10**)
Genes (409): TAS2R7 SSTR3 LILRA2 OR5F1 ZNF99 DGKK ENPEP GABRG2 PTX4 OR5AP2 ST3GAL6 NLRP8 RPSA2 CRACD HPRT1 NOTCH1 MAP10 PPP1R2B MUC21 FBXL6 CSMD1 SAPCD1 SIGLEC9 FHL5 PRDM9 TFRC ACACB STUB1 ST6GALNAC3 ALB ATAD5 C1orf159 SLFN11 CYP2J2 SELL EPHB4 MYO1H ATP7A PRIM2 ERCC3 ZNF518A ASXL3 AFAP1 PBRM1 CCNE1 VCAM1 PKHD1L1 CD163 SLC22A16 MADD SLITRK1 ODAD2 PRR23C CDC45 LILRB2 AKAP5 ITGA7 UGT2B10 PCDHB6 SERPINB6 ADGRA1 HIPK3 TBCE MINAR1 VPS13B KIR3DL1 TECRL GSTM2 GRK3 CSN1S1 A2ML1 MFN1 KCNJ12 MAGEC1 NUMA1 KRTAP20-2 ARFGEF3 DNAJB11 OR2M7 OR4M2 LAMB4 FAM47C BDNF CYP26B1 SACS SCN2A TAS2R19 ADPGK EP300 ZBBX PPP4C ADAP2 ZAN EIF3A SYPL2 INSIG1 NAV3 PCDH17 ANKRD42 CDC34 SLC25A22 FAT3 UNC79 RNF6 MAP2K3 FLNC HEPHL1 RAET1E OR14J1 ARHGAP17 ANKRD45 ERCC5 PROS1 SEMA6D HYCC2 RCAN2 WHR1 ACADM ZNF451 FYB1 RBP3 PDE3A MAGEC3 ZNF480 GALNTL6 LAMA1 PABIR1 CADM2 ZNF845 MTRF1L PCDH9 KRTAP12-2 TRIOBP SCN1A GALNT14 MYO1D ZNF208 ADGRG7 CHRD SYP OR5I1 DNAH5 MYC UTP4 PGBD5 SPHKAP FAM227B GRM8 ABCA12 SUPT20H ADRB3 KRT5 PDZD8 IVL CNTNAP5 ZNF98 OR2T33 OR4D6 IPMK MORC1 ACSM5 NEMF ACE NPAP1 KLHL1 ME3 ATP1A2 ATP2B2 OR5T3 INTS1 GRM7 NLRP5 FKBP15 PRKCB PKHD1 PNPLA7 ZNF146 TFAP2D DIAPH3 SLC8A1 ZC3H14 CYP27C1 PPP1R9A LRRTM1 NR1I2 KAT5 FAM161A CRK SLC17A6 NPHS2 ELMO1 CHST8 ODF1 RYR2 OR4A16 PCDH15 FAM47B SLC44A1 ZNF135 TRAT1 MCM5 SERTM1 PLD5 LOXL3 PSMD14 C22orf39 LCT SLC47A1 ROCK1 OR6C74 ATXN1 SFXN2 LRRC34 AHCYL2 MACC1 PLXND1 VPS13D SSTR1 ASTN1 EIF5A2 SLC39A12 NAALAD2 PCNX2 SETD2 CDR2 NAA11 TJP3 FAT4 MYH15 HSPG2 OR1S2 FRY SIGLEC5 F5 BARHL1 ANTXR2 EIF2B3 TRIM24 ADGRF5 SLC24A3 PTGER2 COL4A5 OPCML SHANK2 OR4A15 CNTNAP2 ABCC3 CFHR5 RUNX1 TBC1D15 TJP2 ANKRD30B PATJ ANK2 VPS35 SLFN5 OR5L2 NLRP11 GABRB3 LEFTY2 PER1 AHNAK NTSR2 ADAMTS15 AGXT2 UNC13C FGB TBX5 MYCT1 GOLGA6L10 CD40LG UBXN6 SI CELA2A SYNE1 GPR12 ZP2 ADAMTS3 BAG4 GRB14 KIF20B ABHD14A NLRP4 ATP7B ST7 CSMD2 CASP6 DBH FCER2 RAB37 OCA2 TRIM69 EYS YWHAZ FRMPD4 PRB2 FLG LRRIQ1 DKK1 BCAM RBL2 PFKFB2 RASGRP1 CT45A1 ERICH3 CATSPER3 IQCC FRK TNFSF13B TIE1 PCDH10 LRRIQ3 ADGRL4 LONP1 LRFN5 TTC5 CDKL4 NKAIN2 COL14A1 ARHGAP28 ZNF264 MROH2B FBXO21 LSM1 ZIM3 OR5M9 CWF19L2 MLH3 THADA KIAA1217 NDRG2 ALOX5 PCNX1 PTPRT COL11A1 PLCD1 RPS13 PABPC3 PTF1A FANCD2 PIK3CA EIF6 SERPING1 NPC1 NEURL4 SLIT2 USH2A DCHS2 STIP1 DUSP5 ACADSB OR5D18 ZFHX4 UNC45B DKK2 POU3F4 SLC35F5 ZFYVE9 ESD NPY5R PCDHA13 GPR158 NF2 JPH1 BARX2 TENM1 DIP2A SLC27A2 TUBD1 SCML2 SIX6 MEGF6 NT5C3A HLTF LRIT1 CARD6 TWF2 C6 METTL15 IQCJ ZNF23 ASPM MAGEB2 SAMD10 LRIF1 NYNRIN ENPP3 STK3 PCDHGA5 FIGN LRRTM4 GRIK4 NLRP14 MAP3K5 DCAF8 NPHP3 KLHL7 ADGRB1 GRM3 RGS21 SLC6A15 GOLGA3 OR2J2 ATRNL1 GPRIN3 BAIAP2L2 CADPS G6PD GALNT6

Column: oncotarget-07-69188-s011.xlsx-Tabelle1-Fig_S_3_A_Upper_marked_gene_cluster_of_ages_19_to_35_Cluster_of_shared_genes_with_ages_36_to_40; oncotarget-07-69188-s008.xlsx-Tabelle1-Fig_S_3_A_Upper_marked_gene_cluster_of_ages_19_to_35_Cluster_of_shared_genes_with_ages_36_to_40; oncotarget-07-69188-s004.xlsx-Tabelle1-Fig_S_3_A_Upper_marked_gene_cluster_of_ages_19_to_35_Cluster_of_shared_genes_with_ages_36_to_40; oncotarget-07-69188-s009.xlsx-Tabelle1-Fig_S_3_A_Upper_marked_gene_cluster_of_ages_19_to_35_Cluster_of_shared_genes_with_ages_36_to_40; oncotarget-07-69188-s006.xlsx-Tabelle1-Fig_S_3_A_Upper_marked_gene_cluster_of_ages_19_to_35_Cluster_of_shared_genes_with_ages_36_to_40; and 3 more
Caption: analysis was performed to identify the genes whose mutation frequency correlates with the age (**Table S10**)
Genes (24): UGT2B10 ZNF676 NPAP1 CSMD2 ACSM5 ASPM PTX4 CSMD1 PPP1R9A FLNC PLCD1 ENPEP PKHD1 FRMPD4 PTPRT ENPP3 GRK3 MYH15 POU3F4 C6 SLC44A1 RPSA2 FGB VPS13B

Column: oncotarget-07-69188-s011.xlsx-Tabelle1-Fig_S3_B_Lower_marked_gene_cluster_of_ages_19_to_35_Cluster_of_specific_genes_of_ages_19_to_35; oncotarget-07-69188-s008.xlsx-Tabelle1-Fig_S3_B_Lower_marked_gene_cluster_of_ages_19_to_35_Cluster_of_specific_genes_of_ages_19_to_35; oncotarget-07-69188-s004.xlsx-Tabelle1-Fig_S3_B_Lower_marked_gene_cluster_of_ages_19_to_35_Cluster_of_specific_genes_of_ages_19_to_35; oncotarget-07-69188-s009.xlsx-Tabelle1-Fig_S3_B_Lower_marked_gene_cluster_of_ages_19_to_35_Cluster_of_specific_genes_of_ages_19_to_35; oncotarget-07-69188-s006.xlsx-Tabelle1-Fig_S3_B_Lower_marked_gene_cluster_of_ages_19_to_35_Cluster_of_specific_genes_of_ages_19_to_35; and 3 more
Caption: analysis was performed to identify the genes whose mutation frequency correlates with the age (**Table S10**)
Genes (19): RNF213 BRWD3 HELLS TBR1 LINGO4 HTT KMT2C SZT2 NAB2 ODAD4 LAMA4 KIF1B NBPF10 PLEC IGSF8 LRP2 EPHA2 CASP8 KIF4B

Column: oncotarget-07-69188-s003.xlsx-Sheet1-Gene_Names
Caption: drastically, the same significant p-value was detected (Figure S2, list of mutation frequencies in **Table S2**)
Genes (98): GNAI3 NCK1 SLIT2 ROCK1 PAK5 NCK2 EPHB3 CFL1 ABLIM3 SEMA3F PLXNB3 EPHA6 SRGAP1 SLIT3 ABLIM2 SEMA4C ROBO1 NFATC3 EPHA2 RHOD RAC1 EPHB6 L1CAM SEMA4F NTN1 EPHB2 SEMA4D DPYSL5 EPHA3 RGS3 SEMA4G EPHA5 RHOA GSK3B PLXNA1 UNC5D NFATC4 PLXNA3 SEMA5B SEMA4B UNC5A SLIT1 EFNB2 DRP2 HRAS ARHGEF12 PAK6 SEMA6B LRRC4C SEMA3C RAC3 NRAS SEMA3E SEMA6A ROBO2 SEMA3B SRGAP3 UNC5B FES PLXNB2 PAK3 LIMK1 NGEF SEMA5A SLK MET SEMA4A PLXNB1 RASA1 MAPK1 EPHA7 ITGB1 LRRC4 NFATC2 NTN3 CXCR4 PLXNC1 EPHB1 EPHA1 EFNA5 CDC42 PLXNA2 SEMA3A EPHB4 SEMA6D CXCL12 ABLIM1 EPHA8 PTK2 DPYSL2 PAK1 EPHA4 PAK2 PAK4 SRGAP2 ROCK2 UNC5C DCC
